Paper: PMC11947754
Source: Rummagene, which extracts columns of genes from supplementary tables. Genes are given as human symbols even where the study used another organism, and not in the table's order.

Column: ALZ-21-e70116-s001.docx-0-Target_Name; ALZ-21-e70116-s001.docx-3-
Genes (112): VEGFD, MAPT, FABP3, KLK6, TEK, NPTX1, IGFBP7, POSTN, IFNG, ARSA, IL33, CRH, PSEN1, TNF, S100B, VGF, ACHE, CCL3, CST3, SMOC1, IL10, IL15, GDF15, SFTPD, ENO2, NPTX2, CX3CL1, TAFA5, CALB2, TARDBP, CCL13, GDI1, NPTXR, FOLR1, VCAM1, SNAP25, NPY, CCL26, MME, CD40LG, SFRP1, CXCL8, NGF, MSLN, CXCL1, CSF2, HBA1, NRGN, NEFH, ANXA5, TREM2, BASP1, IL6R, S100A12, GOT1, IL4, PGF, CHI3L1, SNCA, APOE, BACE1, CNTN2, CCL4, CCL22, CRP, FCN2, PGK1, KDR, FGF2, BDNF, MDH1, HTT, CCL11, IL16, UCHL1, CCL17, CD63, REST, SQSTM1, SNCB, TIMP3, CCL2, IL9, IGF1R, IL13, FLT1, CXCL10, AGRN, VEGFA, SLIT2, IL6, ICAM1, IL17A, GDNF, PARK7, IL2, IL7, SAA1, PDLIM5, SOD1, VSNL1, PDGFRB, PTN, GFAP, CHIT1, PRDX6, IL18, RUVBL2, IL5, TREM1, YWHAZ, IL1B

Column: ALZ-21-e70116-s001.docx-1-Target_Name
Genes (244): CXCL1, CD200R1, IL1R1, LAG3, TNFRSF18, CD27, FGF19, CCL17, HAVCR1, IL17RB, CD80, IL13RA2, OSM, TNF, TAFA5, IL17A, TNFRSF13B, IL3RA, CXCL11, TNFRSF11B, FASLG, CCL11, IKBKG, ANXA1, CRP, TNFRSF4, TNFSF15, AREG, FLT3LG, IL2RB, CCL7, TEK, CXCL5, CD3E, MERTK, TREM1, CD83, SELE, TNFSF13, TNFRSF1B, FLT4, TNFRSF17, THBS2, GDF15, IL5RA, HLA-DRA, IL34, TNFSF18, TNFRSF14, GZMA, PGF, IL20, KDR, CCL21, CXCL12, CXCL3, CHI3L1, TNFSF8, CCL13, CLEC4A, IL24, IL1RN, THPO, IFNB1, IL33R, TNFRSF13C, IL17C, TNFSF4, CTSS, IL19, IL36B, CCL16, FLT1, IL7R, CCL3, OSMR, PDCD1LG2, CTLA4, IL10, LCN2, LIF, WNT16, ICOSLG, CCL8, MMP9, CD274, VSNL1, S100A9, IL15RA, CCL25, IFNA2, NTF3, PDGFA, SPP1, CD276, IL18, CTF1, CD200, VSTM1, TGFB3, IL12B, SDC1, TNFSF14, MIF, CNTF, SLAMF1, EGF, IL33, CSF3, FURIN, IL9, CCL1, KLRK1, IL2, IL27, VEGFD, CXCL16, IL36A, PDCD1, TIMP1, CD70, TNFRSF9, IL4, EPO, CCL2, GDF2, IL6R, IL7, FGF23, IL1R2, BDNF, VCAM1, CXCL8, CXCL13, CCL22, IL32, KNG1, CCL15, MMP3, NCR1, BMP7, FGF2, GFAP, CXCL9, CCL26, MPO, CSF3R, GRN, AGRP, GZMB, CALCA, MMP1, CSF1, CSF2RB, IL10RB, CSF1R, IL18BP, IL2RA, CCL19, CCL5, IL36G, IFNG, IFNL1, C1QA, ICAM1, CXCL2, IL13, VEGFC, CD93, IL17F, TNFRSF8, CXCL10, NGF, TNFSF11, NAMPT, SELP, IL6, IL17B, CD46, CXADR, CD40LG, FGF21, TNFRSF21, LAMP3, TIMP2, CEACAM5, IL16, PTX3, CST7, BST2, ANGPT1, IL4R, SCG2, CCL4, CCL27, IL22, MMP8, MICA, FTH1, LGALS9, IL15, IRAK4, IL1B, IL18R1, TSLP, IL11, MMP12, CCL23, CD4, TGFB1, LTA, IFNW1, CXCL14, TLR3, LILRB2, IL5, CXCL6, PDGFB, CSF2, AGER, IL12RB1, CCL14, TNFSF12, CX3CL1, SIRPA, VEGFA, MUC16, CCL28, MICB, IL17RA, IL6ST, S100A12, TNFSF9, TNFRSF11A, CCL20, TNFRSF1A, TNFSF10, HGF, CD40, KITLG, TREM2, ANGPT2, WNT7A, CCL24

Column: ALZ-21-e70116-s001.docx-4-Unnamed_0
Genes (113): IL6R, KDR, CX3CL1, BACE1, FABP3, RUVBL2, PSEN1, CST3, IL10, VSNL1, CXCL8, TNF, PDLIM5, ICAM1, FOLR1, CHIT1, GDNF, SNAP25, PRDX6, SNCA, CD63, CCL2, CHI3L1, ARSA, NEFH, IL16, HTT, TEK, SQSTM1, NPY, MAPT, YWHAZ, S100A12, NRGN, TARDBP, GFAP, PDGFRB, VCAM1, CALB2, CSF2, ACHE, SMOC1, IL18, IFNG, APOE, NPTX2, SOD1, NEFL, IL7, SNCB, NPTX1, SFRP1, CCL13, VEGFD, CCL11, IL6, CD40LG, MSLN, CCL26, ENO2, GDI1, CCL17, NPTXR, MDH1, NGF, SAA1, CCL3, IL33, CRH, KLK6, IL15, TIMP3, VGF, IL17A, CXCL1, GOT1, AGRN, IL1B, BDNF, IGFBP7, IL9, GDF15, IL2, IL5, HBA1, BASP1, SFTPD, MME, TREM2, IGF1R, TAFA5, UCHL1, PGF, SLIT2, REST, PTN, S100B, CXCL10, ANXA5, VEGFA, FCN2, CCL4, CCL22, TREM1, IL13, FGF2, PGK1, POSTN, CNTN2, FLT1, IL4, PARK7, CRP

Column: ALZ-21-e70116-s001.docx-5-Unnamed_0
Genes (6): PGK1, SQSTM1, S100A12, NEFL, PSEN1, CRH

Column: ALZ-21-e70116-s001.docx-6-Unnamed_0; ALZ-21-e70116-s001.docx-7-Unnamed_0
Genes (243): THBS2, CST7, IL18R1, FGF21, TNFSF10, CCL22, IL5RA, IL11, MICA, IL24, IL4, IL12B, CCL7, TNFRSF8, VCAM1, C1QA, TNFSF8, CCL15, IL17C, TNFRSF14, CXCL14, TNFSF12, CD4, PGF, SLAMF1, FTH1, AREG, S100A12, CSF3, CCL28, MIF, CD3E, VEGFC, IL17RA, EPO, KLRK1, IL2RB, IRAK4, CD70, CHI3L1, CXCL16, FGF23, IL13, TREM2, SELP, PTX3, IL3RA, MICB, ANGPT2, IL33R, IL10, CCL26, AGRP, TAFA5, TIMP1, VSTM1, IL22, CXCL11, IL1B, TNFRSF1B, IKBKG, NGF, IL36A, IL16, CCL25, CD40LG, IL9, NAMPT, IL17F, TNFRSF9, MMP1, CCL2, BST2, IL17B, TNF, CCL20, LTA, KDR, IL34, IL18BP, IL20, S100A9, LIF, CCL23, SDC1, TNFRSF21, CD27, CCL5, IL7, TNFSF18, CXADR, TNFSF13, BDNF, CCL16, IL6R, CXCL2, CCL27, IL17RB, TNFRSF11B, HLA-DRA, KNG1, IL27, IFNL1, TIMP2, SCG2, CTSS, CCL21, CXCL3, ANGPT1, CCL13, WNT16, GDF2, TGFB3, FURIN, CXCL8, PDCD1, CD93, CTF1, HAVCR1, ANXA1, CXCL5, CCL11, IL1R1, SIRPA, TGFB1, CXCL6, SELE, TNFSF14, IL33, CALCA, LAG3, IL1R2, HGF, IL7R, IL18, IL1RN, TNFRSF11A, IL32, CCL17, GFAP, EGF, MERTK, VEGFD, VSNL1, CSF2, CCL8, FLT1, IL2, LCN2, IL6ST, NCR1, MUC16, IL10RB, IL17A, CD83, FGF19, FASLG, IFNG, ICAM1, CCL1, TNFSF4, TLR3, CSF3R, OSMR, CSF2RB, OSM, IL15RA, GDF15, IL6, TNFRSF4, CD274, CXCL13, MMP12, KITLG, NTF3, TNFRSF17, WNT7A, CCL3, CCL14, IFNW1, BMP7, CSF1R, TNFSF9, IL19, CCL19, IL36B, CD40, CCL4, TEK, IL5, CNTF, THPO, CD276, CXCL10, MMP9, CXCL12, SPP1, CSF1, TNFRSF18, IL2RA, PDCD1LG2, IL4R, FGF2, VEGFA, TREM1, TNFSF15, FLT4, TNFSF11, IL13RA2, TSLP, CD80, CLEC4A, LAMP3, TNFRSF1A, TNFRSF13C, GRN, PDGFA, CCL24, CD200R1, GZMB, CXCL9, MPO, MMP3, GZMA, CD46, LILRB2, CD200, FLT3LG, ICOSLG, IL12RB1, CX3CL1, CEACAM5, MMP8, IFNB1, PDGFB, CXCL1, CTLA4, TNFRSF13B, IL15, LGALS9, CRP, IL36G, IFNA2

Column: ALZ-21-e70116-s001.docx-8-Unnamed_0
Genes (30): CXCL11, TREM1, CXCL10, AREG, IL17A, HAVCR1, IL15RA, IKBKG, IL1RN, IL1B, SPP1, TNFSF13, CD200, CCL13, PDCD1LG2, LIF, CD276, S100A12, IL12B, CD46, LCN2, TNFRSF1A, TREM2, CCL7, CTF1, FGF19, CD40, CCL11, EPO, SDC1
